Paper: PMC9076642
Gene lists read by software from the paper's tables and supplementary files (Rummagene). Names were converted to human gene symbols, whatever the organism studied; row order is not kept.

Column: 41467_2022_30243_MOESM7_ESM.xlsx-Fig_6b1-Names; 41467_2022_30243_MOESM7_ESM.xlsx-Fig_6c1-gene_id
Genes (460): ATAD3A, LUM, SLC26A2, NR1D2, FMOD, ADAMTS14, GFRA1, COL10A1, SPN, NEXN, UBASH3B, TNFRSF12A, NOD2, SPON1, SP100, COL8A1, TPM1, IL18R1, LIFR, FAM20A, SLC2A8, RAMP1, CALML4, CNOT6L, SEMA5A, BMP1, RAB11FIP4, CCRL2, FOLR2, COL1A2, XPR1, TTK, SP7, ITGAX, CIB2, SLC1A3, S1PR3, PLXNC1, MYH11, CROT, VAMP5, LRIG2, DPT, PLCD3, MDK, PIK3CB, CNTNAP1, CPE, ITGA3, TAL1, IGF1, TIMP4, CFL1, FZD4, LMOD1, TPBG, SDC2, DMKN, SIRPA, IGFBP6, C1RL, ANG, RELL2, SNED1, PTPRR, PENK, IL10, AMOTL2, SPOCK1, LRRC17, GAREM1, STOM, CDON, SLC46A2, VASH2, BATF, CD274, IL34, CDC42EP2, HCK, MMP12, LEP, USP33, DOCK10, EDIL3, EFNA1, MATN2, TNN, TSPAN15, DCSTAMP, DOP1A, TINAGL1, SLAMF7, TNMD, ADAMTS12, CREB3, ADAM8, TSPAN11, RIGI, TNFSF8, LDLR, PBX1, SERPINE2, NRROS, NCALD, COL4A1, RAB8B, IL7, GPER1, CCN4, CMKLR1, CCR2, NFAM1, ZFC3H1, IL18, MLXIPL, RICTOR, JAM2, MFGE8, NCF4, CFL2, OLFM1, BMP4, ADAMTS4, RARRES2, PPP1R9A, LGR4, BMPR1B, ENPP1, FBXO5, ADGRG1, RSPO3, RAMP2, IL2RG, SMAD9, MIF, CD164, PTAFR, PLA2R1, INPP5D, COL4A2, MMP13, PKNOX2, BACE2, SPOCK2, TF, SOX4, PLAUR, SFRP4, LURAP1, TGFA, ASAP3, CD101, MAB21L1, CD36, PDGFRA, COLQ, EDN1, SOCS2, SEMA3E, SMPDL3A, ARHGAP22, LPXN, ALCAM, LAMA4, FRMD4B, PIK3R1, RASGRP1, RIPPLY2, CHIT1, ADAMTS3, SEMA6D, CEMIP, FBLN7, FZD8, MYO5C, MMP9, PRSS56, CCL7, CCNJ, ANGPTL4, NTN1, CLSTN3, GDF5, IL13RA2, CD53, PCOLCE, PARK7, ICAM1, SEMA4A, ITGA6, TECTB, LAT, TSPAN17, C5AR1, DMXL2, SIAE, PAQR6, OLFM3, ATP8A1, CCL4, ARTN, SMAD1, HCLS1, INA, BAIAP2, TP53INP2, IRF5, ARHGEF16, RHOD, CALCRL, TSPAN12, ITGBL1, SRPX, NEB, SAMD14, ADGRG2, SFRP1, FLT1, ADAMTS10, NFE2L2, HMCN2, CLMN, ROM1, SCARA5, PLXDC1, PDE3B, FRAS1, IL17RA, NAP1L1, CD48, PRG4, FLRT2, GPX3, DKK3, SEMA4C, TSPAN9, FPR1, IGFBP5, FABP4, PLBD1, HMCN1, PTEN, DDT, CDC42EP1, PAPPA2, CTSS, HIF1A, ADGRA3, TNFAIP6, TYROBP, VWA1, ACVR1, SRGN, INPP4B, FEZ1, TACSTD2, FYB1, CD1C, PPFIA2, LCP1, COL24A1, LAMA2, TMEM100, DGCR6L, NPR2, COL3A1, NR1H3, TTYH1, SEMA6C, HIP1R, CLDND1, CTSB, LDB2, GREM1, LEF1, ALPL, FGR, ADGRF1, PCDHB2, C3AR1, NEGR1, CHRD, DECR2, SEMA4B, ACTN2, SACK1G, SLAMF1, PEAR1, ADGRF4, PGF, BMPR2, NCKAP1L, IGSF10, IRF3, SOSTDC1, FMN1, AVL9, PHIP, ITGB8, ABLIM3, SERPINE1, PREX1, IL13RA1, LST1, MAB21L2, GAS7, FGD4, EPHA4, UNC5C, ADD2, CDC42EP3, EGR3, FLRT3, TXN2, IBSP, GPC6, FBLN1, RCSD1, KCNMA1, ANGPTL1, LAMP2, TPM2, IL1RN, FYN, PIK3R6, AIF1L, ACOX3, STC1, TNF, GMFG, PRAM1, IGSF6, TBCCD1, IRAK3, PIK3CA, MYSM1, GAS1, HTRA4, GRK5, PTK2B, FPR2, IL18BP, PTGFR, FIGNL1, COL27A1, EDA2R, SP3, MACC1, CSF2RA, AVPR1A, XYLT1, OSM, COLEC12, KCNC4, SLC7A11, CYGB, SPTBN2, CSF2RB, AJUBA, TFRC, MFAP3, SERPINF1, MTDH, ENPEP, LIPG, DPEP1, FERMT3, ROR1, MYOM1, SERPINI1, SEMA4D, SRI, WTIP, BLK, DCHS1, ITPR2, S1PR1, SFRP2, WNT11, SVIL, DOCK2, ELP6, IL12RB2, OSR2, RAC2, DUOX1, EMILIN3, SMAD6, APAF1, LMO7, ARPC1B, TNFSF11, FBLN5, GDF10, FCER1G, PLEK, CLEC14A, ANGPTL2, WNT4, ST14, YES1, BMP6, COL6A3, MEOX2, FMNL1, CSGALNACT1, ANTXR1, LRIG3, TGFBI, BLTP1, COL13A1, PAQR3, LSAMP, PLXND1, SERPING1, CPXM1, DSC2, LPL, OGN, LEPR, RCAN2, EML2, PODN, PALM2AKAP2, LGMN, NECTIN2, CHI3L1, ADAMTSL4, ITGA10, CXCR4, CCR5, ENPP2, CRTAM, COL5A3, TSPAN18, DAPK2, IL33R, MED13, LBP, INHBE, HCST, MFAP4, PRKD2, DCN, LOXL4, NEFM, ABLIM1, ANXA6, CXCL12, RSPO2, CLSTN2, PDGFA, HAND2, F3, IL6ST, PIK3C2B, PTH1R, CNTN1, LCN2

Column: 41467_2022_30243_MOESM7_ESM.xlsx-Fig_6b2-Names; 41467_2022_30243_MOESM7_ESM.xlsx-Fig_6c2-gene_id
Genes (260): ENO1, TF, CYTH4, GAB2, IL18R1, BLNK, FGFR4, GADD45G, ID2, VCAN, PIK3R5, PLCB2, INHBE, PTPN7, PTPN6, PLTP, AVPR1A, SMAD1, ACAA1, IL7, FGFR1, RASA2, LBP, RPS6KA4, SDC2, CLDN15, CXCL12, TGFA, ITGB8, RBL2, PREX1, NEGR1, TGIF1, BMP4, HK2, CCND2, LAMA2, COL1A1, ANGPTL4, SELP, CYTH2, CNTN1, TNFRSF12A, ACOX3, TFRC, COL4A2, FPR1, FZD4, JAM2, GAPDH, THBS2, DOCK2, PDGFRA, RELN, ITGAL, PGF, IL13RA2, RBX1, ZFHX3, ITGA8, FZD2, CDKN2B, CD1C, SCD5, CARD10, CSF2RB, SMAD9, FGF1, SLC27A6, TNFSF8, FABP5, FYB1, TNF, NTNG1, SOCS2, DUSP10, CNTNAP1, IL32, WNT11, NR1H3, NRAS, PTPRR, LEPR, IL34, DCN, RASGRP1, COL6A3, MAP4K1, BCL2L11, ELOB, BMP5, FGR, GNG2, CD36, BMPR1B, NRCAM, LIFR, GYS1, ALCAM, PFKFB3, PLIN2, PTGFR, CXCL16, CD38, IL10RA, SERPINE1, ADIPOQ, IL1RN, LEP, ITGA3, CD14, PPARG, IL1R1, SMAD6, IL1R2, PTPRC, PIK3R1, CD28, VAV1, XIAP, BMPR2, NTRK2, IL33R, SGK1, CREB3, CD8B, PLPP1, IL10, BMP6, RIGI, FGF2, ACVR1, COL4A1, PIK3CA, PIM1, CLDN1, FOS, FYN, IL3RA, PDGFA, COL1A2, ECSIT, IL17RA, HCK, CHRD, PIK3R6, CYBB, IL12RB2, MYL9, DBI, PTEN, PPP2R5B, GDF5, DUSP9, FMOD, CSF2RA, LPAR6, TGFBR1, WNT4, SYK, SOCS5, RAC2, LAMA4, DDIT4, NECTIN2, RBL1, EGFR, CD55, OSM, LPAR4, CCR2, LPL, MTCP1, KAT6A, VCAM1, HIF1A, TIAM1, CDC37, BTK, FABP4, PCK1, TBX3, PIK3CB, RGS14, FCER1G, SOS2, SELPLG, ITGB2, IL16, RIF1, BCL2A1, LCP2, GDF10, CSF1R, DNM1, FST, CDKN1B, PRKD2, CREB3L4, IL13RA1, MYLK, PPP2R3A, CALML4, AGPAT4, CCL4, EFNA3, IL6ST, TNFRSF8, CASP3, IBSP, TNFSF10, MAGI3, AOX1, CCR1, FLT1, APBB1IP, IL2RG, BMP7, ENO3, EDA2R, CCND3, FABP7, IGF1, CD1D, CLDN6, TNFRSF11B, ANGPT2, ICAM1, HSPB1, GRK5, AQP7, FZD8, MAP2K6, DUSP5, TNFSF11, CCL7, CD274, TNN, ITGA10, CCR5, IL18, LAT, CXCR4, SPN, TLR4, PAK6, ACSL1, IFNAR2, EFNA1, PLA2G4A, CD86, PPP2R5A, PCGF5, PRKD3, PECAM1, PPP2R2C, PTK2B, ITGA6, EDN1, LIF

Column: 41467_2022_30243_MOESM7_ESM.xlsx-Fig_6b3-Names
Genes (82): HAPLN1, GPR84, SCN2A, LCN2, IGSF10, MMP3, PDGFRA, SLC43A1, PPP2R3A, ATP8A1, COL7A1, SLC3A1, VSTM2A, LRRC17, MMP1, VASH2, SFRP4, TBX6, ADGRG2, CBLL1, VWA1, LPAR4, ADAMTS12, RELL2, ESM1, WNT4, OGN, SLC26A2, SEMA6C, ADAMTS3, MFSD2B, SELENOP, TBCCD1, PTGFR, PTCH1, ACTN2, NPNT, NDNF, GJC1, ZDHHC2, SPRN, MYOCD, LRIG2, WNT11, MME, MYO18B, CCN4, SERPINF1, IL17RE, TNN, ZPBP, PCSK5, LAMA2, EDIL3, SOX6, RHOD, APLNR, GREM1, PTAFR, ISG15, CLDN1, GABRA4, PENK, INSC, KCNK2, ACAA1, SLCO4C1, PHLDB2, OMD, HEY2, TENM3, FRAS1, JCHAIN, ENPEP, MMP9, ABHD18, SLC16A7, PSMB10, COL14A1, YES1, FBLN1, MMP12

Column: 41467_2022_30243_MOESM7_ESM.xlsx-Fig_6b4-Names
Genes (22): ENPEP, CDK1, TTK, CCNA2, TNN, PDGFRA, PTGFR, GALNT5, VEGFD, IL6, GALNT7, IGF1, CDKN1B, LAMA2, THBS2, CALML4, PIP5K1B, PPP2R3A, CREB3L4, CSF3, MME, LPAR4

Column: 41467_2022_30243_MOESM7_ESM.xlsx-Fig_6e1-gene_id
Genes (32): PIK3CA, MMP13, CXCL12, TNFAIP6, COL4A2, DCN, IL6ST, LAMA4, SRGN, PRG4, PTEN, IGFBP5, C5AR1, FYN, SERPINE2, CHI3L1, CSGALNACT1, ANGPTL4, ADAMTS3, FABP4, SDC2, CD36, MMP9, PGF, XYLT1, BMP6, IGF1, PDGFRA, LUM, GPC6, SERPINF1, IBSP

Column: 41467_2022_30243_MOESM7_ESM.xlsx-Fig_6e2-gene_id
Genes (21): OGN, NPNT, FBLN1, NDNF, GREM1, FRAS1, ADAMTS12, TNN, PTCH1, HAPLN1, LRRC17, PDGFRA, ZDHHC2, IGSF10, COL14A1, EDIL3, ADAMTS3, LAMA2, YES1, SFRP4, OMD
